Gene lists read by software from the paper's tables and supplementary files (Rummagene). Names were converted to human gene symbols, whatever the organism studied; row order is not kept.

Genes (47): WNK1, GAA, RAF1, LDLRAP1, TNNI3, AGK, GYS1, PHKA1, MYL2, MYBPC3, GNPTAB, FLNC, TTR, TPM1, HEXB, KCNQ1, MYH6, GBE1, SERPINC1, LDB3, MYL3, GBA1, RYR2, KRAS, GNS, GLB1, DES, COX15, PTPN11, DSG2, MYPN, DMD, NAGLU, ACADM, CSRP3, GLA, IDUA, SLC22A5, LDLR, ETFDH, MYH7, TTN, AGXT, GUSB, KCNH2, PKP2, NEXN
Column: mmc1.docx-2-Gene

Genes (54): DSG2, IDUA, ARSB, WNK1, CTNNA3, TNNI3, SERPINC1, PCCB, MYH7, MYPN, GALNS, SLC22A5, F5, LDB3, TNNT2, PKP2, JPH2, GLB1, TNNC1, TPM1, GLA, NEXN, CTSA, MYL3, KCNQ1, NDUFS2, MYL2, MYH6, FLNC, HGSNAT, GBE1, AGXT, NAGLU, PHKB, TTN, HEXB, GAA, KRAS, ETFDH, KCNJ2, ACTC1, PROC, GNS, SGSH, FH, MYBPC3, LDLR, F2, GNPTAB, AGL, HOGA1, NAGA, FBN1, RAF1
Column: mmc1.docx-3-Gene

Paper: PMC12235481
